Paper: PMC7226753
Gene lists read by software from the paper's tables and supplementary files (Rummagene). Names were converted to human gene symbols, whatever the organism studied; row order is not kept.

Column: cells-09-00841.nxml--Target
Caption: a pathological function if aberrantly expressed, thereby contributing to the underlying mechanisms of PD (**Table 1**)  Selected microRNAs and related targets involved in PD pathogenesisα-SYNHSP70LAMP2aTFEBSIAH1NLRP3ATP5G3VDAC1; KEAP1BAX; SIR2RELAPARK7PARK8E2f1; DP
Genes (8): ATP5MC3 HSPA1A LRRK2 NLRP3 PARK7 RELA SIAH1 TFEB
